Paper: PMC1525205
Source: Rummagene, which extracts columns of genes from supplementary tables. Genes are given as human symbols even where the study used another organism, and not in the table's order.

Column: 1471-2105-7-325-S1.doc-0-Multiple_Sclerosis
Caption: all 12 diseases into account yields 78%. For detailed results of these tests see **Additional file 1**  Additional File 1Detailed results for MS and Graves' disease. Contains detailed results for the evaluation of the database in comparison to the GAD database for multiple sclerosis and Graves' disease  Click here for file
Genes (45): C6, SPP1, APOC2, IL2, IFNG, IL1B, IL10, VDR, ESR1, PECAM1, ICAM1, PDCD1, CTLA4, APOE, CD24, TAP1, A2M, PTPRC, HLA-DRB1, MBP, PTPN22, IL1RN, TNFRSF1A, NOTCH3, NOS1, MPO, SH2D2A, IL6, SLC11A1, C7, PLP1, TNF, FAS, PRKCA, GABRA3, MEFV, PNMT, FASLG, IRF1, CCR5, IL4, ADRB2, CD28, IFNAR1, MOG

Column: 1471-2105-7-325-S1.doc-1-Graves_Disease
Genes (11): IL4, GC, C4A, CTLA4, IL13, INS, ICAM1, THRB, IL1RN, PSMB9, IL1A

Column: 1471-2105-7-325.nxml--Gene_Symbol
Caption: an example we discussed the results for autoimmune hearing loss and autoimmune hypophysitis. Table **8**  Evaluation of the database content for autoimmune hypophysitisPRLPOMCGNRH1CD4CYP19A1COL14A1INALY75CTLA4PTPRCTGAGMX2TNFRSF11BTNFRSF25TPO
Genes (15): CTLA4, PRL, TNFRSF11B, CD4, SH3KBP1, PTPRC, TNFRSF25, TG, LY75, GNRH1, COL14A1, POMC, INA, CYP19A1, TPO
